Paper: PMC10967477
Source: Rummagene, which extracts columns of genes from supplementary tables. Genes are given as human symbols even where the study used another organism, and not in the table's order.

Column: jciinsight-9-170055-s167.pdf-6-Gene2
Genes (29): CSF1, CXCL3, CSF3, CPNE1, CXCR4, CXCL2, EFNA1, CHUK, CXCL6, CYCS, CRP, EDN1, CYLD, EGR1, CSF2, CXCL8, EGFR, CR1, CRH, DUSP10, CXCL9, CXADR, DDR1, CRHR2, CXCL5, CXCL1, E2F1, CTSG, MT-CO2

Column: jciinsight-9-170055-s167.pdf-6-Gene4
Genes (33): F3, EMCN, GDF15, HIF1A, HGF, FGF2, EPCAM, FASLG, FOS, FABP4, ENG, HCK, HLA-C, GSS, HLA-A, HP, HBEGF, HMOX1, HLA-B, FAS, GFAP, HSP90B1, ESAM, FGF7, GRIA1, FABP2, FANCG, ETS1, HPSE, FCER2, GNAI3, GJA1, GPNMB

Column: jciinsight-9-170055-s167.pdf-6-Gene8
Genes (33): MMP13, KIT, MIPEP, ITGB2, LIF, MUC5AC, MUC1, JUNB, MAP3K14, MMP14, MMP17, NFKB1, NAMPT, MMP10, NLRP3, LEP, MMP2, MAP2K6, MYC, MMP1, MMP9, LAMP3, MYLK, MEFV, NFKBIA, KITLG, MMP7, NOS2, MAP4K4, MMP3, MMP12, NFKB2, JUN

Column: jciinsight-9-170055-s167.pdf-7-Symbol
Genes (25): CXCL2, CCN2, CXCL8, CRP, CCL5, CXCL10, CIITA, CCL3, CD44, CCL11, C3, CASP10, BDKRB1, CCL2, CSF2, CASR, A2M, CXCR4, CCL20, ABCC2, CCL4, COL2A1, CEBPB, CFTR, CRH

Column: jciinsight-9-170055-s167.pdf-7-Symbol_1
Genes (24): HAS2, ELN, CYP2E1, FAS, DEFB4A, HMGA1, GNPAT, HP, DIO1, FGG, ICAM1, HNF4A, FOS, HIF1A, CYP8B1, HPRT1, ELF3, EHF, DEFB4B, GCH1, HAS1, FPR2, FMR1, GBP1

Column: jciinsight-9-170055-s167.pdf-7-Symbol_2
Genes (25): LBP, IL1RN, MMP13, IL33R, IL33, NOS2, NOS1, MIA, LCN2, IGFALS, MMP1, NR1H4, MIF, IRF1, NR1I3, IGFBP1, NFKB1, MMP9, MMP3, MYLK, MYLK3, MMP7, IL6, PI3, JUN

Column: jciinsight-9-170055-s167.pdf-7-Symbol_3
Genes (25): SDC4, XYLT1, TSLP, SPP1, VEGFC, TXNIP, PIGR, RIPK2, SOX9, POMC, PTX3, SAA2, SLC10A1, SELENOP, SOCS3, SELE, RELA, PTGS2, TACR1, SOD2, TIMP1, PLA2G4A, PLA2G2A, PTGS1, PTGES
